Paper: PMC3467055
Source: Rummagene, which extracts columns of genes from supplementary tables. Genes are given as human symbols even where the study used another organism, and not in the table's order.

Column: supp_gks657_nar-02874-a-2011-File015.xls-p21_protein_interactions-p21_-_protein_interactions_and_confidence_scores; supp_gks657_nar-02874-a-2011-File015.xls-Confidence_scores-p21_-_PPIs_confidence_scores
Caption: Supplementary Data
Genes (64): AKT1, BCCIP, CASP3, CCDC85B, CCNA1, CCNA2, CCNB1, CCNB2, CCND1, CCND2, CCND3, CCNE1, CCNE2, CDC20, CDC27, CDC45, CDC5L, CDC6, CDC7, CDK1, CDK14, CDK2, CDK3, CDK4, CDK5, CDK6, CEBPA, CIZ1, CSNK2A1, CSNK2B, CZIB, DAPK3, DHX9, GADD45A, GADD45B, GADD45G, GMNN, HDAC11, MAP3K5, MAPK8, MCM10, MDM2, NMRK2, NR4A1, PARP1, PCNA, PIM1, POLD2, PRKCH, PSMA3, RAB1A, RACK1, RNF144B, RPA1, SET, SKP2, SLC25A11, STAT3, TEX11, TK1, TP53, TSG101, TTLL5, XRCC6

Column: supp_gks657_nar-02874-a-2011-File015.xls-Confidence_scores-TF_-_miRNA_interaction_scores
Caption: Supplementary Data
Genes (50): ARNT, ATF6, BACH1, CEBPA, CREB1, E2F1, EGR1, EGR2, ELK1, FOS, FOXC1, FOXF2, FOXI1, FOXL1, GATA3, HNF1A, HNF4A, JUN, JUNB, MAX, MEF2A, MYC, MZF1, NFATC2, NFIC, NFKB1, NFYA, PAX5, POU2F1, POU3F2, PPARG, RELA, REST, RFX1, RORA, RUNX1, SOX9, SP1, SRF, SRY, STAT1, STAT5A, TCF3, TF, TFAP2A, TP53, USF1, YY1, ZBTB6, ZEB1
